Paper: PMC7810547
Gene lists read by software from the paper's tables and supplementary files (Rummagene). Names were converted to human gene symbols, whatever the organism studied; row order is not kept.

Column: MI2021-8874854.nxml--Target_gene
Caption: pathological and physiological processes, and some of the target genes have been experimentally confirmed (**Table 1**)  Targeted genes of miR-155 that have been experimentally confirmedSOCS1CEBPBTP53INP1INPP5D/SHIP1FOXO3BACH1AGTR1TAB2SMAD2SMAD5JARID2SPI1/PU.1ETS1E2F2SIRT1
Genes (13): AGTR1, BACH1, CEBPB, E2F2, ETS1, FOXO3, JARID2, SIRT1, SMAD2, SMAD5, SOCS1, TAB2, TP53INP1
